Paper: PMC7580001 (part 7 of 9)
Gene lists read by software from the paper's tables and supplementary files (Rummagene). Names were converted to human gene symbols, whatever the organism studied; row order is not kept.

Column: 12920_2020_777_MOESM8_ESM.xlsx-IDC_HotNet2_SNV_input-Unnamed_155
Genes (23): ICE1 GSS HNRNPA2B1 CD163L1 SETBP1 PIK3IP1 ZBTB5 PLCL2 DNAH9 EFHC2 KCNJ11 SFMBT1 ZNF439 TENM1 ZNF669 DGKE FIGN PDE4C MMP20 ACAD9 SLIT2 ENPEP GLS

Column: 12920_2020_777_MOESM8_ESM.xlsx-IDC_HotNet2_SNV_input-Unnamed_156
Genes (23): OR2L13 MAP2K4 CACNA2D3 OR4C13 ZNF217 SLCO1B1 SATB1 LGALS1 GRB14 CACNG4 FOXM1 ANK2 RASEF PHF6 ERCC6L TF DNAH5 ANLN CNDP2 ZNF208 CC2D1A LGI2 DNAH7

Column: 12920_2020_777_MOESM8_ESM.xlsx-IDC_HotNet2_SNV_input-Unnamed_157
Genes (22): GNPDA2 ABCA8 HNRNPK BCAS1 TMEM192 ABHD6 OR5T1 OR14C36 PPFIBP1 SLCO2A1 NOS2 CLEC2A MICALL1 DNAH7 BLVRA LRP2 CDH10 ELANE TRMT2B SLC4A7 MAP3K10 TMEM59L

Column: 12920_2020_777_MOESM8_ESM.xlsx-IDC_HotNet2_SNV_input-Unnamed_158
Genes (22): PGAP1 FAM120A CAPRIN2 RPL36 COL4A5 ZNF492 ABCA13 DAGLA TUBGCP6 POTED PTPRG OR2T1 TMEM97 DNAH17 PDZD2 CORIN TAS2R10 DIPK2A KLHL23 ING2 POLR1G MLH1

Column: 12920_2020_777_MOESM8_ESM.xlsx-IDC_HotNet2_SNV_input-Unnamed_159
Genes (22): SLC13A1 GOLIM4 TEC ADAMTS5 ORC2 TTC23L WHRN TIMM50 TPO FLOT2 XAB2 RTL9 HEPACAM2 MBD1 SLCO1B1 PTCHD1 CFAP97 SCAF11 SHQ1 ERCC1 DLX1 GOLGA4

Column: 12920_2020_777_MOESM8_ESM.xlsx-IDC_HotNet2_SNV_input-Unnamed_160
Genes (22): EVA1C CHRNA1 DMD TRPC5 ONECUT2 FAT1 EIPR1 KPTN UGT3A2 PSMC2 COL2A1 CLEC4M KDR CASP8 LRRC4 COL8A1 PIK3CA SCN10A RC3H2 ZNF780A KCNH3 MYO18A

Column: 12920_2020_777_MOESM8_ESM.xlsx-IDC_HotNet2_SNV_input-Unnamed_161
Genes (22): EPHA5 CPLANE1 SCN10A KMT2D ABCC5 KRABD4 CD28 TMIGD1 GTF3C5 LAMB4 CIMIP4 TERT DIP2B WDR75 KPTN DPPA2 TYK2 ELL LONRF3 FAM131B PSG9 KIDINS220

Column: 12920_2020_777_MOESM8_ESM.xlsx-IDC_HotNet2_SNV_input-Unnamed_162
Genes (22): NOTCH1 ATG4D FAM120C IRF2BP1 G3BP2 EFCAB6 RUBCN SLC9C1 ASAP2 NRCAM CPLANE1 SMARCC2 GORASP1 PDIA4 KRT75 GRIA3 CACNG6 DNAJC7 ZNF492 NEMP2 ATPSCKMT ICOS

Column: 12920_2020_777_MOESM8_ESM.xlsx-IDC_HotNet2_SNV_input-Unnamed_163
Genes (22): ZNF862 NHS ZNF536 PCBP2 WDFY3 VSTM1 ZFR INO80D CFAP91 CD180 F9 CASP8 WNK3 MAMDC4 PIGG AOC3 LRP1 OR10H1 TRIM28 SMC6 ZKSCAN7 CPED1

Column: 12920_2020_777_MOESM8_ESM.xlsx-IDC_HotNet2_SNV_input-Unnamed_164
Genes (21): DZANK1 UBTF NLRP11 CD180 SHMT2 PUM2 TEX11 GALNTL5 ACOX3 MPP4 FKBP8 CFAP91 GRIP1 OR6A2 ZC3HAV1 ZNF536 SETD2 PASD1 TSPAN5 CPS1 AFF2

Column: 12920_2020_777_MOESM8_ESM.xlsx-IDC_HotNet2_SNV_input-Unnamed_165
Genes (21): NIPBL G6PD BMPR2 UBXN2A NLRP14 OR6B1 RTL5 HGD SLC25A20 DHX15 CEACAM21 AGGF1 ERBB4 NLRP4 NINL RBM42 KMT2C NUP107 EPX B4GALNT1 DNAJB14

Column: 12920_2020_777_MOESM8_ESM.xlsx-IDC_HotNet2_SNV_input-Unnamed_166
Genes (20): RAG1 ZNF777 RBM41 OSBPL11 HCFC2 ASXL2 USP37 NLRP8 ZC3H4 TET2 IGFLR1 SCAMP1 TANC2 MROH2B LGR5 TBC1D1 LAMB2 ZNF337 UNC80 CSMD1

Column: 12920_2020_777_MOESM8_ESM.xlsx-IDC_HotNet2_SNV_input-Unnamed_167
Genes (20): PANK2 ABCA10 POU5F2 TTLL4 UNC80 PLCXD3 FNBP4 ADGRF3 GATA4 KMT2C ANK2 GRIA3 ANAPC7 TNNC2 ANKS1B TBC1D1 COL6A5 ZNF845 AMIGO3 SIPA1L3

Column: 12920_2020_777_MOESM8_ESM.xlsx-IDC_HotNet2_SNV_input-Unnamed_168
Genes (19): EMILIN1 ATXN2 SORBS3 GCN1 CCAR2 EPB41L4A HMGCS1 OR5A1 CFAP65 HAO1 KIR3DL2 LYPD5 FREM3 PLXNA3 ARFGEF2 LSMEM2 ZAR1 TMBIM1 TOPBP1

Column: 12920_2020_777_MOESM8_ESM.xlsx-IDC_HotNet2_SNV_input-Unnamed_169
Genes (19): OASL RP1 BRWD1 BCL2L1 EPHB1 GARIN5B ZSWIM6 DUSP7 GTF3C2 BMP3 TMED7 TBX5 ZNF142 ANK1 CNPPD1 FHIP1A LRRC30 PLCB4 RNF169

Column: 12920_2020_777_MOESM8_ESM.xlsx-IDC_HotNet2_SNV_input-Unnamed_170
Genes (19): CLVS1 DDX60 JADE2 NRBP1 SLC23A3 MC4R TMEM120B HELQ BDP1 GLT8D1 EMSY PDE9A RRS1 ZNF805 OBSL1 EPHB1 NAA20 SETD1B CBFA2T2

Column: 12920_2020_777_MOESM8_ESM.xlsx-IDC_HotNet2_SNV_input-Unnamed_171
Genes (19): MKNK2 DDX60 PAX3 TGFBI BPIFB1 PREX2 NCOA6 VPS33A PKD2 ZNF549 CACNA1D PIWIL1 SLC23A3 ARHGEF28 BIRC6 IZUMO1R ARVCF U2SURP MSC

Column: 12920_2020_777_MOESM8_ESM.xlsx-IDC_HotNet2_SNV_input-Unnamed_172
Genes (19): PAX3 PREX1 CEP250 NBN CMYA5 ATOH1 TENM3 AGTR1 NPAT EDNRB TRAPPC5 CCDC66 CABIN1 DNAJB2 ERGIC3 ZBTB10 KNTC1 GALM KDM3B

Column: 12920_2020_777_MOESM8_ESM.xlsx-IDC_HotNet2_SNV_input-Unnamed_173
Genes (19): RNF113B PTDSS1 CLPTM1L ATM OBSL1 HPS4 SLC8A1 MATR3 HSPA13 PPIP5K2 TLDC2 SNRNP35 HLTF TET2 LRRC8E TASOR TBC1D31 ACSL3 DLGAP4

Column: 12920_2020_777_MOESM8_ESM.xlsx-IDC_HotNet2_SNV_input-Unnamed_174
Genes (19): MAN2A1 ICAM3 CYSTM1 DNAH12 COL4A3 FLI1 EP300 TRMT2A YBEY TRAM1L1 IGSF10 NALCN DNAAF11 PAX3 RBPJL AKAP11 TMEM74 TAS2R1 CAMKMT

Column: 12920_2020_777_MOESM8_ESM.xlsx-IDC_HotNet2_SNV_input-Unnamed_175
Genes (19): PKHD1L1 SEC24D COL4A3 GSTT1 SLC13A3 ICAM3 PCDHGA1 TRIM36 MYO10 DNAH12 CHRNG GPR75 FARP1 RANGAP1 GRTP1 PLEKHA5 RAB36 CYP11B1 IGSF10

Column: 12920_2020_777_MOESM8_ESM.xlsx-IDC_HotNet2_SNV_input-Unnamed_176
Genes (19): RESF1 DENND6A RAB2B PSME4 PRLR KDM4C NAXD ZBED8 BCR FAT4 KCNAB1 TRPM8 ARMC9 MTSS1 TRMT1 BID ATXN10 DMD TMED7

Column: 12920_2020_777_MOESM8_ESM.xlsx-IDC_HotNet2_SNV_input-Unnamed_177
Genes (19): FOXR2 F7 VEPH1 CDH24 SLC2A13 CPE USP34 MPDZ ZNF572 CAPN10 PCYT1B MEI1 UFD1 COL6A3 SRFBP1 MAGI1 ANO8 BNIP1 DAB2

Column: 12920_2020_777_MOESM8_ESM.xlsx-IDC_HotNet2_SNV_input-Unnamed_178
Genes (19): HDLBP FAM186A DENND3 SNCAIP RASGRP4 HDAC4 FOXO4 CARD6 IL25 F12 MPDZ EWSR1 WDPCP FAT1 ATP13A3 SYCE3 RIOX2 CHD8 PJA1

Column: 12920_2020_777_MOESM8_ESM.xlsx-IDC_HotNet2_SNV_input-Unnamed_179
Genes (18): CARMIL3 PICK1 OR5K3 TAF1 FBN2 ATRX ATP2B2 OFD1 TRIO AAK1 ACP7 TMEM129 SNX6 FREM1 FOXH1 CNTN6 CARD6 SCN8A

Column: 12920_2020_777_MOESM8_ESM.xlsx-IDC_HotNet2_SNV_input-Unnamed_180
Genes (19): MTHFD1 VLDLR CCDC171 EGLN2 OR6C2 C4orf50 ACO2 TENM1 LRRN1 ANKH DHX29 HEATR4 ATP6V1B1 GPR15 ZFP62 FAM47C SLC6A1 ERCC6L CATSPER3

Column: 12920_2020_777_MOESM8_ESM.xlsx-IDC_HotNet2_SNV_input-Unnamed_181
Genes (19): PDZD2 SUOX SPIN2A GEMIN8 TEK ZPLD1 FAM194C TAPT1 AXL SLC39A9 NEXMIF AFF2 RPP40 VLDLR DYSF SETMAR COQ6 ERBIN TRPC7

Column: 12920_2020_777_MOESM8_ESM.xlsx-IDC_HotNet2_SNV_input-Unnamed_182
Genes (18): MAGEE2 JAK2 ERBIN ITGB1BP2 EFHC2 APBB3 DZIP3 PCNX1 C5orf34 ITPR1 HIVEP1 DYSF PPP4R4 OR13J1 QDPR FGD6 OXNAD1 CCDC97

Column: 12920_2020_777_MOESM8_ESM.xlsx-IDC_HotNet2_SNV_input-Unnamed_183
Genes (18): DDX55 TPRKB ADGRA3 PLCXD2 NHSL2 ERBIN ZNF223 CTNNAL1 CAND2 KLHL4 ACO1 PCDHB16 SAMD15 OCLN KDM5C HSP90AA1 ZKSCAN4 TRANK1

Column: 12920_2020_777_MOESM8_ESM.xlsx-IDC_HotNet2_SNV_input-Unnamed_184
Genes (18): MAS1L ARHGEF28 NUP188 ERBIN XPC PLS3 PCDHB14 CCDC149 PHLDB2 ARHGAP35 CLMN ZXDB GALNT9 DNAH6 TJP1 LUZP4 UBAP2 DLEC1

Column: 12920_2020_777_MOESM8_ESM.xlsx-IDC_HotNet2_SNV_input-Unnamed_185
Genes (17): ANAPC4 SPRED1 ERBIN GTF3C5 CCDC191 PLS3 IL13RA1 SLC27A2 BTK PIGO SPDEF PCDHGB1 EHD2 MYD88 F2R TBC1D5 TUBA3C

Column: 12920_2020_777_MOESM8_ESM.xlsx-IDC_HotNet2_SNV_input-Unnamed_186
Genes (17): TCEAL2 SLTM ANKS1A TLR6 ARHGAP26 GALK2 CPAP TBC1D5 FAM221B POLQ HRC SCN5A STKLD1 UTP15 DOCK11 RNF113A ACSL6

Column: 12920_2020_777_MOESM8_ESM.xlsx-IDC_HotNet2_SNV_input-Unnamed_187
Genes (18): SCN5A MAGEC1 GAB3 RBM27 WNK2 QSER1 KCNH8 SAGE1 TRIM13 OSBPL11 CNGA3 UNC13C FAM169A ANKS1A CORIN SLC24A1 MED25 SEC24A

Column: 12920_2020_777_MOESM8_ESM.xlsx-IDC_HotNet2_SNV_input-Unnamed_188
Genes (16): STK38 MYO1E VRK3 REV1 F2RL2 PDGFRA CROCC DDB2 RAB11A PCCA SCN5A KIF20A PIK3R4 WNK2 ABLIM3 RBMS3

Column: 12920_2020_777_MOESM8_ESM.xlsx-IDC_HotNet2_SNV_input-Unnamed_189
Genes (16): KLK1 CRACD DENND4B NPAS2 PTPDC1 VPS13C SNRK PCDHA1 RYK SLC39A13 GPX3 TBC1D21 NFYA SUSD5 ABHD4 CRHBP

Column: 12920_2020_777_MOESM8_ESM.xlsx-IDC_HotNet2_SNV_input-Unnamed_190
Genes (16): NUP160 CCR3 GUCA1B TRPC1 OR13C9 SULT1C3 TMPRSS11A FAT2 PCDHA10 MAN2A2 WDR41 PSMC6 MLH1 ZNF28 VPS13C PAICS

Column: 12920_2020_777_MOESM8_ESM.xlsx-IDC_HotNet2_SNV_input-Unnamed_191
Genes (16): MLH1 LRSAM1 DMGDH GPR171 FAM114A2 UBR2 GCC2 NEIL1 CHD7 NBEAL2 ZNF525 ODAM PELI2 BEST1 PCDHA11 TM2D3

Column: 12920_2020_777_MOESM8_ESM.xlsx-IDC_HotNet2_SNV_input-Unnamed_192
Genes (16): HNRNPUL2 HOMER2 DLEC1 NBEAL2 AIP SYNE2 DIAPH1 SLU7 STUB1 SH2D3C MYNN PEX39 ENAM NLRP2 JMY CKAP2L

Column: 12920_2020_777_MOESM8_ESM.xlsx-IDC_HotNet2_SNV_input-Unnamed_193
Genes (16): CERCAM CLASP1 NRXN2 CMYA5 TRAF7 UTP3 SCN10A TNIK ELK3 KIF9 UNC79 JAG1 DOCK2 TNIP1 SLC28A1 ZNF318

Column: 12920_2020_777_MOESM8_ESM.xlsx-IDC_HotNet2_SNV_input-Unnamed_194
Genes (16): ALB APMAP POTEF DDX31 SLC36A2 FYCO1 COL23A1 FLYWCH1 NAALADL2 ACOT12 NCOR2 PYGM LRRC73 KLHL18 RTL1 HAPLN3

Column: 12920_2020_777_MOESM8_ESM.xlsx-IDC_HotNet2_SNV_input-Unnamed_195
Genes (16): USP13 PTPN23 ALB AHNAK2 TMEM223 KRT9 BMP5 NBEAL2 NOL4L CIAO3 GRIN2A LRP1B G3BP1 RNF130 RAB1B ARSK

Column: 12920_2020_777_MOESM8_ESM.xlsx-IDC_HotNet2_SNV_input-Unnamed_196
Genes (16): ATP10A DST KLK9 MRPL21 DSP RPS2 GARIN3 ABCC5 ATRIP YTHDC2 KIF9 TMEM223 PF4V1 ABCC1 SULF2 RND3

Column: 12920_2020_777_MOESM8_ESM.xlsx-IDC_HotNet2_SNV_input-Unnamed_197
Genes (16): ARIH2 CDO1 DST ITGB6 GARIN3 TSC2 ODAPH PMEPA1 SLC3A2 FAM131A C2CD3 KIF22 PTPN23 NCOA3 DSP RYR3

Column: 12920_2020_777_MOESM8_ESM.xlsx-IDC_HotNet2_SNV_input-Unnamed_198
Genes (15): PLXNB1 ANTXR2 B2M COBLL1 LPP SF1 SYCP2 RAPGEF6 THAP12 E4F1 MAP7D3 EYS WDR6 PRSS8 DSP

Column: 12920_2020_777_MOESM8_ESM.xlsx-IDC_HotNet2_SNV_input-Unnamed_199
Genes (14): PHACTR1 PLAC8 VPS4A HIVEP1 IL1RAP BICDL2 SLC28A2 LRP2 CAPN1 PCNT RAD50 TRIM77 BAP1 SENP6

Column: 12920_2020_777_MOESM8_ESM.xlsx-IDC_HotNet2_SNV_input-Unnamed_200
Genes (14): BNC1 ZMYND10 MELTF GMNN SOX15 PSD2 POGLUT3 ALPK1 UBR3 SPTBN2 AP1B1 CIITA DENND6A SYNCRIP

Column: 12920_2020_777_MOESM8_ESM.xlsx-IDC_HotNet2_SNV_input-Unnamed_201
Genes (15): H2AC1 FLNB DCAF17 NPRL2 HBEGF GATA3 RARS2 MRTFB TEAD4 FAM193A RLBP1 MAP2K4 TLR7 ANK2 PC

Column: 12920_2020_777_MOESM8_ESM.xlsx-IDC_HotNet2_SNV_input-Unnamed_202
Genes (15): TNXB CHD4 PTPRG WIPF1 TCEAL6 FREM3 BLM USP45 SYT17 ANKHD1 CACNA2D2 STX18 SCAND3 PPFIA1 FLII

Column: 12920_2020_777_MOESM8_ESM.xlsx-IDC_HotNet2_SNV_input-Unnamed_203
Genes (15): ANKHD1 GRM2 ITPR3 RBMX TTC23 CRMP1 PLEKHB1 DHFR2 SIM1 WIPF1 FBXW10 TLL1 TRIM39 CD163L1 SEZ6L2

Column: 12920_2020_777_MOESM8_ESM.xlsx-IDC_HotNet2_SNV_input-Unnamed_204
Genes (15): C2CD3 SUPT6H HOXD8 ABCA3 DNAH8 ETV6 COL8A1 IQCF3 ASCC3 ITGAM PCDHAC1 MUC21 L1CAM WFS1 GALNTL6

Column: 12920_2020_777_MOESM8_ESM.xlsx-IDC_HotNet2_SNV_input-Unnamed_205
Genes (14): TFEB RRP9 BBX LIN28B NLRC5 SLX4 MAN2B2 RHOT1 MYO7A SLC15A5 TTN PCDHB7 SAP30 MICB

Column: 12920_2020_777_MOESM8_ESM.xlsx-IDC_HotNet2_SNV_input-Unnamed_206
Genes (14): PPIL6 GRXCR1 ITGAV UBR2 RESF1 APOBR PIGW MYO7A NEU1 TCERG1 RIPOR1 WWC2 STAB1 CD96

Column: 12920_2020_777_MOESM8_ESM.xlsx-IDC_HotNet2_SNV_input-Unnamed_207
Genes (14): ITGAV TENM4 CDH10 NR1D1 CDC40 TMPRSS7 FRYL SENP1 UQCC5 APOBR ABLIM3 RIPOR1 KLHDC3 SKIC2

Column: 12920_2020_777_MOESM8_ESM.xlsx-IDC_HotNet2_SNV_input-Unnamed_208
Genes (14): SLC9C1 UTP4 ALB SKIC2 C6 TNS4 SYTL2 KMT2D COL3A1 CUL7 GNL3 CDK19 SYNPO RUSF1

Column: 12920_2020_777_MOESM8_ESM.xlsx-IDC_HotNet2_SNV_input-Unnamed_209
Genes (14): GM2A TTBK1 ZNF267 FAM186A CEP295 FLNB PIK3R1 KIFC1 PMFBP1 KRTAP4-2 TRAF3IP2 MYO1B CXCL1 SLC9C1

Column: 12920_2020_777_MOESM8_ESM.xlsx-IDC_HotNet2_SNV_input-Unnamed_210
Genes (14): CFAP44 FDXR ABCC10 CCDC158 MCAM GRM4 CARF NAIP ZNF267 LAMA4 FAM3D ADAMTS18 ITK EIF4B

Column: 12920_2020_777_MOESM8_ESM.xlsx-IDC_HotNet2_SNV_input-Unnamed_211
Genes (14): ZBTB20 PRPF8 DEF6 BBS2 CCDC158 FOXRED1 MAGI1 ANKRD34B SLC35F1 KLHL31 ERBB3 QRICH2 NRP2 SOX30

Column: 12920_2020_777_MOESM8_ESM.xlsx-IDC_HotNet2_SNV_input-Unnamed_212
Genes (14): SMG6 SOX30 GLB1L3 DST TMEM39A INO80D MITF LAMA2 AARS2 ADGRV1 MMRN1 NUP93 LRP1 DUS1L

Column: 12920_2020_777_MOESM8_ESM.xlsx-IDC_HotNet2_SNV_input-Unnamed_213
Genes (14): PJA2 TBCD CNTN3 WWC1 TET2 DST NLRC5 NLRP1 VNN2 ADGRF1 DYRK2 HSPBAP1 ZDBF2 CACNA1C

Column: 12920_2020_777_MOESM8_ESM.xlsx-IDC_HotNet2_SNV_input-Unnamed_214
Genes (14): MAN2A1 MYLK PTCHD4 FXR2 SLC35E3 LAMA3 CNTN3 PITX2 VIL1 RBM17 SYNE1 FAM193B CNGB1 CHD4

Column: 12920_2020_777_MOESM8_ESM.xlsx-IDC_HotNet2_SNV_input-Unnamed_215
Genes (14): TP53 NFAT5 KALRN ARID1B ANK2 OSBPL1A RUFY1 STK16 PAQR8 CADM2 ALG10B LVRN NSUN6 CPSF6

Column: 12920_2020_777_MOESM8_ESM.xlsx-IDC_HotNet2_SNV_input-Unnamed_216
Genes (14): TINAG TMEM242 EEA1 CCDC7 MAD2L1 PRP4K DHX38 ALDH1L1 MBD1 DMXL1 ADAMTS20 GRAMD1C STK11IP ADPRM

Column: 12920_2020_777_MOESM8_ESM.xlsx-IDC_HotNet2_SNV_input-Unnamed_217
Genes (14): SLC25A16 RSPH3 ANXA5 TXNDC5 GABRR1 SUDS3 ACAD9 SLC4A3 NRG2 DNAH9 CDH20 IRAK4 HGD PMFBP1

Column: 12920_2020_777_MOESM8_ESM.xlsx-IDC_HotNet2_SNV_input-Unnamed_218
Genes (14): AFDN COPG1 WDR55 HIVEP1 ILDR1 EPHA4 KMT2D RAI1 RPA1 RTTN MINPP1 CFAP251 RTN4IP1 NAA15

Column: 12920_2020_777_MOESM8_ESM.xlsx-IDC_HotNet2_SNV_input-Unnamed_219
Genes (14): PTEN PDIA5 WDR27 FBXO15 PHACTR1 EFCAB12 SLC13A2 PCDHA4 ALPP FBXW7 ARMC2 PAFAH1B1 LRP1 RSRC2

Column: 12920_2020_777_MOESM8_ESM.xlsx-IDC_HotNet2_SNV_input-Unnamed_220
Genes (14): LEMD3 H3C2 PLPP2 SPDYE4 SDK1 MPHOSPH9 CFAP100 CHRND TMEM131L ABHD15 NT5DC1 TOPBP1 EYS PCDHA8

Column: 12920_2020_777_MOESM8_ESM.xlsx-IDC_HotNet2_SNV_input-Unnamed_221
Genes (14): FGG SRPRB DAZAP1 NOS2 DGKH MSRB3 LCA5 SAG ZNF165 CISD3 COL28A1 UROC1 PCDHB10 RFX6

Column: 12920_2020_777_MOESM8_ESM.xlsx-IDC_HotNet2_SNV_input-Unnamed_222
Genes (13): SLC26A8 DGKD MAN1A1 CPSF6 USP45 NUFIP2 PLEKHM1 PIAS4 CLCN3 PCDHGB2 SLCO2A1 MCM2 THSD1

Column: 12920_2020_777_MOESM8_ESM.xlsx-IDC_HotNet2_SNV_input-Unnamed_223
Genes (14): RHO TRIM37 HPF1 MLPH DPYSL3 ANLN NUFIP2 ASCC3 RYK MTCL3 MDGA1 CRY1 SHD FBXL3

Column: 12920_2020_777_MOESM8_ESM.xlsx-IDC_HotNet2_SNV_input-Unnamed_224
Genes (14): AADAT ZNF318 HDGFL2 SLITRK5 NUFIP2 POU6F2 SEC14L1 SMIM3 HECTD4 ARMC8 RBM44 AK9 TAAR2 COL6A5

Column: 12920_2020_777_MOESM8_ESM.xlsx-IDC_HotNet2_SNV_input-Unnamed_225
Genes (14): PASK ATAD5 NPC1L1 NOS1 CAMSAP3 GEMIN5 MTO1 ULBP2 ESYT3 HGS TSPYL4 TFDP2 NALCN CEP44

Column: 12920_2020_777_MOESM8_ESM.xlsx-IDC_HotNet2_SNV_input-Unnamed_226
Genes (14): IL5RA CLIP2 GTPBP3 MTO1 TENM2 NEDD4L F11 SMPDL3A TPP2 PIK3CB IGF2R ATR SETD1B KRT38

Column: 12920_2020_777_MOESM8_ESM.xlsx-IDC_HotNet2_SNV_input-Unnamed_227
Genes (14): EPB41L2 PNISR MUC16 PARP2 MPC1 LPCAT1 LMCD1 TRPC1 PTPN12 ABCC5 ZNF429 ABI3 DNAH10 FBLL1

Column: 12920_2020_777_MOESM8_ESM.xlsx-IDC_HotNet2_SNV_input-Unnamed_228
Genes (14): NUP210 USP45 GTPBP10 TRPC1 SDK1 ADCY2 EME1 SKA3 KANK2 EIF4G1 METTL17 MEGF8 SLC34A1 SF3B5

Column: 12920_2020_777_MOESM8_ESM.xlsx-IDC_HotNet2_SNV_input-Unnamed_229
Genes (14): SCIN MED12L SCPEP1 CLCN2 SUPT16H SGCG DNAH5 BICRA DBN1 AFG1L SATB1 SHPRH ZNF625 FZD1

Column: 12920_2020_777_MOESM8_ESM.xlsx-IDC_HotNet2_SNV_input-Unnamed_230
Genes (14): PCMT1 PEX1 THTPA CLCN2 NGLY1 GYS1 IGSF10 NIBAN3 ZFR CNOT6 CDX2 SMG8 AEBP1 AK9

Column: 12920_2020_777_MOESM8_ESM.xlsx-IDC_HotNet2_SNV_input-Unnamed_231
Genes (14): PLEKHG1 FOXC1 AK9 RPS5 IGSF10 EMC9 GOLGA4 TBC1D16 CHRD USPL1 RAI14 MBLAC1 RAB3A IKZF1

Column: 12920_2020_777_MOESM8_ESM.xlsx-IDC_HotNet2_SNV_input-Unnamed_232
Genes (14): ELL NARF AKAP6 SYNE1 MAN1A1 RAP2B FLRT3 EBPL SPEF2 ETV5 LANCL2 SRRT SERPINB1 XIRP1

Column: 12920_2020_777_MOESM8_ESM.xlsx-IDC_HotNet2_SNV_input-Unnamed_233
Genes (14): CPLANE1 SALL4 ERV3-1 LIG4 TIPARP EAPP PDE10A DNAJC2 MYL12A TMEM59L HRG RREB1 ANO10 HEY2

Column: 12920_2020_777_MOESM8_ESM.xlsx-IDC_HotNet2_SNV_input-Unnamed_234
Genes (14): SRP54 AKT2 PIK3CG PTPN12 C7 BIRC7 TRMT11 ARHGAP28 CYB561D2 LIG4 UNC93A H2BC1 MECOM MUC20

Column: 12920_2020_777_MOESM8_ESM.xlsx-IDC_HotNet2_SNV_input-Unnamed_235
Genes (14): COL1A2 FAM161B CADPS MYO16 PLD3 PIAS2 H1-2 SLC26A4 SLC7A14 SLC38A9 EPB41L2 MUC4 CYTH3 USP16

Column: 12920_2020_777_MOESM8_ESM.xlsx-IDC_HotNet2_SNV_input-Unnamed_236
Genes (14): PIK3CA ITPKC ZC3H14 CHCHD3 ANKMY2 LMOD3 MYH6 MUC4 AHI1 TRRAP H2AC16 RGS7BP RTTN ITGB2

Column: 12920_2020_777_MOESM8_ESM.xlsx-IDC_HotNet2_SNV_input-Unnamed_237
Genes (14): PIK3R1 AHR PDZRN3 EIF4G1 HNRNPM TRIM24 MUC4 ABCF1 GYS1 MAP7 CDC42BPB NYAP1 TOP3B JPH4

Column: 12920_2020_777_MOESM8_ESM.xlsx-IDC_HotNet2_SNV_input-Unnamed_238
Genes (13): THPO CNTN3 CREB5 MUC16 RIPK3 TMEM179 SIGLEC7 MUC4 PPP1R3A PIK3R1 HLA-C NUP43 LIMK2

Column: 12920_2020_777_MOESM8_ESM.xlsx-IDC_HotNet2_SNV_input-Unnamed_239
Genes (14): APC PSMA6 BTBD6 PPP1R3A EPHA3 ST6GAL1 C1QTNF6 ZNF777 SKIC2 SCAF8 SIRPG ZDHHC19 ITPRID1 SMARCA4

Column: 12920_2020_777_MOESM8_ESM.xlsx-IDC_HotNet2_SNV_input-Unnamed_240
Genes (14): CCDC112 AHCYL2 ST6GAL1 SBF1 FILIP1L CACNA1A LRCH3 SYNE2 GFRA2 ZNF76 WTAP CYFIP1 C20orf173 ELMO1

Column: 12920_2020_777_MOESM8_ESM.xlsx-IDC_HotNet2_SNV_input-Unnamed_241
Genes (13): NIT2 NDRG3 TBXAS1 POLN DCAF5 SMOC2 CNKSR2 BNIP5 FCHO1 DOCK5 GDF9 NPAP1 CLDN16

Column: 12920_2020_777_MOESM8_ESM.xlsx-IDC_HotNet2_SNV_input-Unnamed_242
Genes (14): GRID2IP BBX HERC2 CBLL2 GDF9 ATP13A5 GTF2E2 FAM131B SUGP2 SUGCT HTT ZNF334 SMOC1 DAAM2

Column: 12920_2020_777_MOESM8_ESM.xlsx-IDC_HotNet2_SNV_input-Unnamed_243
Genes (14): DNAJC28 GMIP VDAC1 EIF2AK4 LSG1 ZNF12 PTK7 KCNU1 CCM2 FAM47A NOM1 ADRA2C ASB2 TRAT1

Column: 12920_2020_777_MOESM8_ESM.xlsx-IDC_HotNet2_SNV_input-Unnamed_244
Genes (14): ABCC10 THSD7A MUC20 NCAPG2 ADGRA2 FAM47A CATSPER3 DRG1 NACAD FAM162A NDUFAF1 AHNAK2 JAKMIP1 ZNF431

Column: 12920_2020_777_MOESM8_ESM.xlsx-IDC_HotNet2_SNV_input-Unnamed_245
Genes (14): RP1L1 TGFBI XRCC6 RPGR AHNAK2 IL2RA MYLK BOD1L1 GPATCH1 RNF168 TWIST1 ADRB3 PLA2G4F TRIM73

Column: 12920_2020_777_MOESM8_ESM.xlsx-IDC_HotNet2_SNV_input-Unnamed_246
Genes (14): DMD VPS37A KDM6A ZNF181 NRROS HIP1 AHNAK2 MYOT DNAH11 LDB2 UPF2 MAP1A LSM1 MYLK

Column: 12920_2020_777_MOESM8_ESM.xlsx-IDC_HotNet2_SNV_input-Unnamed_247
Genes (14): ADGRA3 TFE3 NPVF FAM13B PTPN12 USP8 GPAT4 NAT1 CCDC14 AHNAK2 SENP5 ZNF585B FAM47C DHTKD1

Column: 12920_2020_777_MOESM8_ESM.xlsx-IDC_HotNet2_SNV_input-Unnamed_248
Genes (13): KIAA0232 AVL9 PAGE2 LIAS CDC23 KAT6A CAPN12 AKAP9 OPTN ATOSA KLF15 TRO PSD3

Column: 12920_2020_777_MOESM8_ESM.xlsx-IDC_HotNet2_SNV_input-Unnamed_249
Genes (14): CYFIP1 GPRASP1 PSAPL1 LIMCH1 DNAAF4 KBTBD2 CYP51A1 AMER1 RAB11FIP1 SPTBN4 EGR1 PTCHD3 RP1 KBTBD12

Column: 12920_2020_777_MOESM8_ESM.xlsx-IDC_HotNet2_SNV_input-Unnamed_250
Genes (14): RYR3 PJA1 IGDCC4 COL6A5 TACC1 NSMAF SVIL BOD1L1 PCDHA7 PSG3 BBS9 ZNF394 GRIA3 SPATA18

Column: 12920_2020_777_MOESM8_ESM.xlsx-IDC_HotNet2_SNV_input-Unnamed_251
Genes (14): CYP3A7 MYPOP PCDHA10 PAK6 IRAK1 NPC1L1 BOD1L1 PPAT COL6A5 ZFHX4 FES NLGN3 CCDC7 ANK1

Column: 12920_2020_777_MOESM8_ESM.xlsx-IDC_HotNet2_SNV_input-Unnamed_252
Genes (13): TMED4 FRMPD2 CYP3A4 DNAJC13 TMPRSS11D PAK6 CC2D2A ZMYM3 HDDC3 PCDHB6 CNBD1 SIGLEC7 SPIDR

Column: 12920_2020_777_MOESM8_ESM.xlsx-IDC_HotNet2_SNV_input-Unnamed_253
Genes (13): SV2B ABCB7 MUC17 FASTKD4 ZNF528 PROM1 BFSP2 MYO5C VIRMA FRAS1 PCDHGC5 RB1CC1 WDFY4

Column: 12920_2020_777_MOESM8_ESM.xlsx-IDC_HotNet2_SNV_input-Unnamed_254
Genes (13): SERPINE1 TOPBP1 COBL XKR4 ALDH1A2 ERCC6 INTS8 ZNF28 SH3BGRL DELE1 SLIT2 GPRIN3 AXIN1

Column: 12920_2020_777_MOESM8_ESM.xlsx-IDC_HotNet2_SNV_input-Unnamed_255
Genes (13): CRAMP1 EPHB1 RBMXL3 FBXL13 ARHGAP26 SLIT2 SEMA3C EXT1 SNCA NLRP2 OGDHL IQCH TGS1

Column: 12920_2020_777_MOESM8_ESM.xlsx-IDC_HotNet2_SNV_input-Unnamed_256
Genes (13): CHD7 PAQR5 ADGRA3 PCDH15 LUZP4 ZNF804B ZNF470 FAM91A1 GRID2 NR3C1 PLS1 FLYWCH1 LAMB4

Column: 12920_2020_777_MOESM8_ESM.xlsx-IDC_HotNet2_SNV_input-Unnamed_257
Genes (13): LRRC20 ZNF470 CPEB1 PRDM14 RNF13 FLNC SEL1L3 NPNT HHLA1 CFAP69 RBM22 ZC3H7A GPR101

Column: 12920_2020_777_MOESM8_ESM.xlsx-IDC_HotNet2_SNV_input-Unnamed_258
Genes (13): OIT3 PHF20L1 VWA3A NPNT LRRC28 KCNB2 ZC3HC1 RFC1 FMR1 AKAP9 FAT2 P2RY1 ZNF776

Column: 12920_2020_777_MOESM8_ESM.xlsx-IDC_HotNet2_SNV_input-Unnamed_259
Genes (13): KRIT1 MLF1 GALNT10 ENPEP NECAB1 ATP6V0A4 IFIT1 LIMCH1 ZNF324 COG7 STUB1 ADGRB1 IDS

Column: 12920_2020_777_MOESM8_ESM.xlsx-IDC_HotNet2_SNV_input-Unnamed_260
Genes (13): SPNS1 TAS2R38 TSR3 CEP55 CDK6 SIRPB1 SI ENPEP CPSF1 PDP1 PRRG3 LIMCH1 CNOT8

Column: 12920_2020_777_MOESM8_ESM.xlsx-IDC_HotNet2_SNV_input-Unnamed_261
Genes (12): SYNPO2 ABCA3 HMMR KANK1 CORIN CCNE2 AHSP ZNF212 TNIK ADAM33 FRA10AC1 PPP1R9A

Column: 12920_2020_777_MOESM8_ESM.xlsx-IDC_HotNet2_SNV_input-Unnamed_262
Genes (12): BMP2 VPS13B PON1 SMARCA2 KMT2C MEFV FNDC3B CNGA1 SH3PXD2B ADAD1 LGI1 ZNF423

Column: 12920_2020_777_MOESM8_ESM.xlsx-IDC_HotNet2_SNV_input-Unnamed_263
Genes (12): PTCD1 CCDC50 MGRN1 HELLS CSMD3 DRD1 APTX NIPAL1 JADE1 DLC1 CBFB MGME1

Column: 12920_2020_777_MOESM8_ESM.xlsx-IDC_HotNet2_SNV_input-Unnamed_264
Genes (12): FIP1L1 DNAI1 TAF2 LZTS1 LRRC15 ROGDI PXMP4 VAC14 KIAA1191 AHRR PPRC1 ZCWPW1

Column: 12920_2020_777_MOESM8_ESM.xlsx-IDC_HotNet2_SNV_input-Unnamed_265
Genes (12): SLC6A19 BCAR1 KDM8 CFAP58 TAF2 CHD6 FIP1L1 NSD1 FAM43A DPYSL2 SPACDR CNTFR

Column: 12920_2020_777_MOESM8_ESM.xlsx-IDC_HotNet2_SNV_input-Unnamed_266
Genes (12): NPR2 ZNF395 PNLIPRP2 NSD1 COL14A1 GIGYF1 NCOA5 IL4R MUC4 SLC6A18 KIT KCNG4

Column: 12920_2020_777_MOESM8_ESM.xlsx-IDC_HotNet2_SNV_input-Unnamed_267
Genes (12): MKI67 CLOCK NSD2 CLUH MIMS2 SPATA31A3 TEX15 DDX41 COL14A1 ZNF646 ZAN ADAMTS16

Column: 12920_2020_777_MOESM8_ESM.xlsx-IDC_HotNet2_SNV_input-Unnamed_268
Genes (12): EDN3 PCSK5 NUP88 KCNU1 MUC12 KLHL38 MSX1 SEMA5A FAM193B ZNF423 MKI67 NOA1

Column: 12920_2020_777_MOESM8_ESM.xlsx-IDC_HotNet2_SNV_input-Unnamed_269
Genes (12): HOOK3 TPTE DAP MTSS1 TRPM5 RMND5B MUC17 ABLIM2 YTHDC1 KIAA0753 PRUNE2 SNX20

Column: 12920_2020_777_MOESM8_ESM.xlsx-IDC_HotNet2_SNV_input-Unnamed_270
Genes (11): KIAA0753 UGT2B4 CUX1 GFPT2 MT1H ATP5PF ADAMTS12 VPS13A ABLIM2 WASHC5 PXDNL

Column: 12920_2020_777_MOESM8_ESM.xlsx-IDC_HotNet2_SNV_input-Unnamed_271
Genes (12): VPS13A MEF2C UGT2A1 TMEM68 NLRC5 KDM6B ING3 TPP1 RIOK1 CPZ WASHC5 MTMR3

Column: 12920_2020_777_MOESM8_ESM.xlsx-IDC_HotNet2_SNV_input-Unnamed_272
Genes (12): CADPS2 GSDMC COX10 ENAM ARFGAP3 TDRD6 CC2D2A ROR2 SLC35B3 DYNC1LI2 TRIM55 ERAP1

Column: 12920_2020_777_MOESM8_ESM.xlsx-IDC_HotNet2_SNV_input-Unnamed_273
Genes (11): ZFAT NOL8 PLA2G15 PKHD1 NPFFR2 CADPS2 ZBED11 SYCP2L CSPP1 BLTP2 ARFGAP3

Column: 12920_2020_777_MOESM8_ESM.xlsx-IDC_HotNet2_SNV_input-Unnamed_274
Genes (11): SACK1B KIF13A NANS KANK1 ZBED4 LRRCC1 NEK8 RBM28 COG8 NPFFR2 NSUN7

Column: 12920_2020_777_MOESM8_ESM.xlsx-IDC_HotNet2_SNV_input-Unnamed_275
Genes (12): ATAD5 ANKRD17 PGAP4 COL21A1 GDF9 APBB2 CARMIL1 TMED6 ZC3HC1 ADAMTSL1 RIPK2 CHKB

Column: 12920_2020_777_MOESM8_ESM.xlsx-IDC_HotNet2_SNV_input-Unnamed_276
Genes (12): ACACA RAI2 COL19A1 JADE2 OR2B2 PRUNE2 AFP SMC2 CPA1 EXOC1 ESRP1 ZZEF1

Column: 12920_2020_777_MOESM8_ESM.xlsx-IDC_HotNet2_SNV_input-Unnamed_277
Genes (12): SMAP1 KIF27 AASDH CAMTA2 CXCL10 ZSCAN23 INTS8 KIF20A CEP41 GPR179 CFAP47 NIPSNAP3A

Column: 12920_2020_777_MOESM8_ESM.xlsx-IDC_HotNet2_SNV_input-Unnamed_278
Genes (12): GRIPAP1 CDC23 KRT9 TP53 BMP3 AGBL3 SVEP1 SPINK2 MDN1 TBC1D2 TNXB UQCRB

Column: 12920_2020_777_MOESM8_ESM.xlsx-IDC_HotNet2_SNV_input-Unnamed_279
Genes (12): SCD5 UBR5 MMS22L IQSEC2 TNXB CTC1 ECPAS ANKS6 KCNH4 UGT2B7 CNOT4 GFRA3

Column: 12920_2020_777_MOESM8_ESM.xlsx-IDC_HotNet2_SNV_input-Unnamed_280
Genes (12): STAT3 AMER1 CSMD3 FKBPL SIL1 PIK3R6 CSN3 NUP205 ASCC3 SHOC1 MAPK10 RGS3

Column: 12920_2020_777_MOESM8_ESM.xlsx-IDC_HotNet2_SNV_input-Unnamed_281
Genes (12): CXCL8 USP43 SLC10A6 GDPD2 RPS18 RGS3 ATP6V0A1 HACE1 NRG2 TBC1D31 CHRM2 OR5C1

Column: 12920_2020_777_MOESM8_ESM.xlsx-IDC_HotNet2_SNV_input-Unnamed_282
Genes (11): PAPPA GLP2R NUP54 CHRM2 BRWD3 ANKHD1 ZBTB6 TUBG2 PKD2 ATAD2 RGL2

Column: 12920_2020_777_MOESM8_ESM.xlsx-IDC_HotNet2_SNV_input-Unnamed_283
Genes (11): TRIM24 NF1 CDK5RAP2 ETV7 CCDC158 H2AZ1 PCDHA11 NXF3 FER1L6 ADGRD2 BRCA1

Column: 12920_2020_777_MOESM8_ESM.xlsx-IDC_HotNet2_SNV_input-Unnamed_284
Genes (11): ESX1 CHAD LRRC8A PCDH1 LARP7 DNAH8 TRAF1 FRAS1 TMEM65 GOPC KRTAP4-1

Column: 12920_2020_777_MOESM8_ESM.xlsx-IDC_HotNet2_SNV_input-Unnamed_285
Genes (12): STRBP ARFGEF3 ALG13 SPAG9 PTCRA CYRIB ZNF212 JUP PAQR3 PTPA SPRY1 CSF1R

Column: 12920_2020_777_MOESM8_ESM.xlsx-IDC_HotNet2_SNV_input-Unnamed_286
Genes (12): PAQR3 PEX6 STAG2 KCNQ3 PRRC2B PPM1E PDGFRB KRABD3 ARPC5L JUP FAT4 SYNE1

Column: 12920_2020_777_MOESM8_ESM.xlsx-IDC_HotNet2_SNV_input-Unnamed_287
Genes (12): TCOF1 GK2 PHF20L1 CFAP77 PTEN NAGLU SCAI CUL7 TSEN54 SYNJ2 TMEM176B SCLT1

Column: 12920_2020_777_MOESM8_ESM.xlsx-IDC_HotNet2_SNV_input-Unnamed_288
Genes (12): NDC80 INTS1 TJAP1 FAT2 MAP7D3 CNTNAP1 RABL6 PCDH10 FPGS KMT2C LY6H SEC31A

Column: 12920_2020_777_MOESM8_ESM.xlsx-IDC_HotNet2_SNV_input-Unnamed_289
Genes (12): PMS2 HTATSF1 POLH HELQ SPTAN1 SLC33A2 PCDH10 GPATCH8 DYNC2I1 TASOR2 FAXDC2 POTEC

Column: 12920_2020_777_MOESM8_ESM.xlsx-IDC_HotNet2_SNV_input-Unnamed_290
Genes (12): MMRN1 GPR101 CYFIP2 NPVF ATP5F1C PLCD3 NUP188 MAML3 NFKBIE SMARCA2 MYOM2 SLC39A6

Column: 12920_2020_777_MOESM8_ESM.xlsx-IDC_HotNet2_SNV_input-Unnamed_291
Genes (12): INMT ABCD1 TRMT9B SLC39A12 CLINT1 ENPP5 CYB5A PRRC2B SMARCAD1 NFE2L1 MAML3 JAK2

Column: 12920_2020_777_MOESM8_ESM.xlsx-IDC_HotNet2_SNV_input-Unnamed_292
Genes (11): CYP39A1 CDC34 USP38 PRRC2B SMARCAD1 MASTL NFE2L1 GLI3 REEP4 FREM1 EBF1

Column: 12920_2020_777_MOESM8_ESM.xlsx-IDC_HotNet2_SNV_input-Unnamed_293
Genes (11): MRC2 MMUT SURF1 SVIL TMEM184C SBNO2 RARS1 INTS9 MDH2 IFNA13 TET2

Column: 12920_2020_777_MOESM8_ESM.xlsx-IDC_HotNet2_SNV_input-Unnamed_294
Genes (11): PCLO STRADA LRBA PIGO MMUT SIMC1 PLPBP CAMSAP1 TBCK NPY4R DOT1L

Column: 12920_2020_777_MOESM8_ESM.xlsx-IDC_HotNet2_SNV_input-Unnamed_295
Genes (10): NSMAF FHDC1 PKHD1 SEMA3A INSR ZGRF1 CDHR2 ENTREP1 SEC16A RBP3

Column: 12920_2020_777_MOESM8_ESM.xlsx-IDC_HotNet2_SNV_input-Unnamed_296
Genes (10): TBC1D9B SMC5 MAN1B1 LRRD1 IL17F MUC16 VCPIP1 CHAT PLRG1 LARP7

Column: 12920_2020_777_MOESM8_ESM.xlsx-IDC_HotNet2_SNV_input-Unnamed_297
Genes (10): PON1 SMARCA4 ELOVL5 TBC1D9B CSPP1 ANK2 DNAJC1 ANK3 PRUNE2 FGG

Column: 12920_2020_777_MOESM8_ESM.xlsx-IDC_HotNet2_SNV_input-Unnamed_298
Genes (11): DDIT4 ZNF441 PRUNE2 GFRAL RXFP1 KIAA1217 CAMK2D TECPR1 HNF4G RASGEF1C USP36

Column: 12920_2020_777_MOESM8_ESM.xlsx-IDC_HotNet2_SNV_input-Unnamed_299
Genes (11): TRRAP KIF27 KLHL2 CACNA1A ZFP62 BEND6 SYBU ARHGAP21 VDAC2 CARD14 PDE5A

Column: 12920_2020_777_MOESM8_ESM.xlsx-IDC_HotNet2_SNV_input-Unnamed_300
Genes (11): MUC17 EEF1A1 KIF27 PDE5A LDB3 KIF5B CLEC17A POU5F1B PHACTR1 RNF213 GALNT7

Column: 12920_2020_777_MOESM8_ESM.xlsx-IDC_HotNet2_SNV_input-Unnamed_301
Genes (11): MAPK15 SLC26A5 PRKG1 TRIM38 SPCS3 IARS1 LCA5 CLEC17A KIF20B MAML3 RNF213

Column: 12920_2020_777_MOESM8_ESM.xlsx-IDC_HotNet2_SNV_input-Unnamed_302
Genes (11): H2BC3 CTTNBP2 ARID5B EMILIN2 ZNF484 OR7A5 BTRC SYNCRIP SNX25 FHIP1A ADCK5

Column: 12920_2020_777_MOESM8_ESM.xlsx-IDC_HotNet2_SNV_input-Unnamed_303
Genes (11): ARID5B GBF1 WASL SLC33A2 GABBR2 F11 ELP2 SSBP4 TMEM131L BTN2A2 SMIM8

Column: 12920_2020_777_MOESM8_ESM.xlsx-IDC_HotNet2_SNV_input-Unnamed_304
Genes (11): HERC4 PHLPP1 ASCC3 ANKRD27 ZNF189 TMEM209 BTN2A1 SLC12A7 PUM3 DCHS2 SFR1
